Paper: PMC3774957
Gene lists read by software from the paper's tables and supplementary files (Rummagene). Names were converted to human gene symbols, whatever the organism studied; row order is not kept.

Column: DM35-01-748095.nxml--Gene_Symbol
Caption: SNP Browser. Transcripts with significant eQTLs within the same gene (cis-regulated) are listed in **Table 5**  Putative pharmacogenomic candidate SNPs related to treatment response. From the set of 22 named transcripts, 7 genes had significant associations between expression and SNP genotypes according to the mRNA by SNP Browser. Of these 7 genes, the actual expression and genotypes of CXCL10 were associated with treatment response in the 30 subjects measured in this study. When the Illumina array SNP listed in the mRNA SNP Browser was not represented on the Affymetrix array, the nearest Affymetrix SNP chip probeset in high linkage disequilibrium with the Illumina array SNP was identifiedTAF6GCLMCCT5ARID3ACXLC10USP31GPX7
Genes (6): TAF6 ARID3A CCT5 GPX7 USP31 GCLM
